Gene lists read by software from the paper's tables and supplementary files (Rummagene). Names were converted to human gene symbols, whatever the organism studied; row order is not kept.

Genes (6): SDHB SORT1 MT-CO1 GAPDH MT-ND5 MT-CYB
Column: 18_2025_5793_MOESM4_ESM.docx-2-Antibody

Paper: PMC12198091
